Paper: PMC6858563
Gene lists read by software from the paper's tables and supplementary files (Rummagene). Names were converted to human gene symbols, whatever the organism studied; row order is not kept.

Column: NIHMS1538775-supplement-3.xlsx-Supplementary_Table_1-Unnamed_2
Caption: chronic lymphocytic leukemia (CLL), MDS, and UVM samples (Fig. 1a, Extended Data Fig. 1a, **Supplementary Tables 1**)
Genes (38): SH2D2A, TPD52L1, EI24, PILRB, AP2M1, TMEM14C, GSN, COASY, UQCC1, MAP3K7, GK5, RIDA, TRIM37, WASHC1, ZBED5, TMEM234, ANKLE2, PROS1, METTL5, TMEM214, DPH5, ERGIC3, SERBP1, BRD9, BCL2L1, STAG2, GOLGA2, DYNLL1, NPIPA1, SKIC2, ZDHHC16, MED6, HDHD2, MIPOL1, PSME3IP1, BAG6, BCL2L12, MTERF2

Column: NIHMS1538775-supplement-3.xlsx-Supplementary_Table_1-Unnamed_3
Caption: chronic lymphocytic leukemia (CLL), MDS, and UVM samples (Fig. 1a, Extended Data Fig. 1a, **Supplementary Tables 1**)
Genes (36): BAG6, EI24, GOLGA2, PILRB, SH2D2A, SKIC2, GSN, ANKLE2, DPH5, COASY, METTL5, AP2M1, TRIM37, TMEM214, PSME3IP1, ZDHHC16, MED6, TMEM14C, BCL2L1, ERGIC3, UQCC1, HDHD2, DYNLL1, BCL2L12, TPD52L1, TMEM234, MIPOL1, ZBED5, SERBP1, PROS1, MTERF2, RIDA, GK5, MAP3K7, STAG2, BRD9

Column: NIHMS1538775-supplement-3.xlsx-Supplementary_Table_2-Unnamed_2
Caption: chronic lymphocytic leukemia (CLL), MDS, and UVM samples (Fig. 1a, Extended Data Fig. 1a, **Supplementary Tables 1**)
Genes (207): CAPN7, HPS1, COASY, EGFL7, CXXC1, MROH1, SEPTIN6, WRAP73, APBB3, MTERF2, WASHC1, ZBED5, CCND3, ZFYVE19, MICALL2, ZNF410, GK5, STAU2, EPN2, VEZT, NT5C3A, TIMM8B, AP5Z1, FGFR1OP2, PROS1, DFFA, EARS2, KIF9, MAP2K7, UQCC1, ZNF561, ECT2, CENPV, DENND1A, CENPX, ATF6B, FAM193B, HAGHL, GTF2IRD2, ERGIC3, H2BC11, ANTKMT, PLEKHA1, DNAJC5, THOC1, RABL2B, DCAF16, ERCC3, TANGO2, MAN2C1, ZNF138, ZFAND6, MED6, SLC25A39, TMEM234, PER3, FGF13, BAG6, TUT4, GEN1, CDCA3, HSPBP1, TSEN15, LTAP1, C6orf52, TPR, ARVCF, AKR1A1, MTRES1, ENOX2, NTRK1, MFN1, SPG7, PAXBP1, STAG2, RIDA, LIMD2, BCL2L1, SUOX, ATG13, HDHD2, ANKRD36B, CEP57, SMYD3, SPAG9, ZNF383, HP1BP3, UQCRB, TIMM23B, LSR, MXRA8, UXS1, PEX5, EIF4H, TMEM18, OPA1, TSLIG1, PML, NRSN2, ABCC5, DPH5, FDXR, DRC4, PSTK, TMEM214, BCL2L12, C1orf52, ZNF771, TRAPPC2, PGBD1, VWDE, PRKRIP1, NUP42, PI4KB, RIPOR3, AXIN1, RBM18, SKIC2, TMEM218, ZNF713, CKMT1A, GALNT7, LEF1, MIPOL1, LOXL2, APH1A, NICN1, TRIP12, TCEAL9, GOLGA2, HLTF, RHOH, METTL5, AP2M1, OGFOD3, TPD52L1, SERBP1, FAM86B1, PSME3IP1, ALAS2, SULT1A4, LGALS8, MAP3K7, HMMR, PPOX, AP1G2, PXN, MED13L, EI24, TMEM14C, TCIRG1, ARAP1, SNX24, YPEL3, SLMAP, ANKLE2, SH2D2A, BUB1B, VPS28, CR1, ANKHD1, IMMT, HUWE1, MYRF, DLST, MAN2A2, DVL2, APPL2, BRD9, STK10, MINDY4, ZNF692, MAPK15, OCEL1, NPIPA1, RAD9A, DNM2, TRIM37, ARFGAP2, KLK13, JMJD8, LARP4, NPIPB5, GPR108, TFPI, PILRB, ORAI2, ACIN1, GSN, ALOX5, LRIF1, CRBN, ULK3, RXRB, CCDC106, SULT1A3, DYNLL1, HMG20B, SLC75A1, ROGDI, ITPR3, ZDHHC16, ZNF254, CDK16, QTRT1, FOXRED1, RFNG

Column: NIHMS1538775-supplement-3.xlsx-Supplementary_Table_2-Unnamed_3
Caption: chronic lymphocytic leukemia (CLL), MDS, and UVM samples (Fig. 1a, Extended Data Fig. 1a, **Supplementary Tables 1**)
Genes (206): HAGHL, MAPK15, TSEN15, GEN1, H2BC11, TANGO2, TMEM14C, NPIPB3, TRIP12, ATF6B, SNX24, UQCC1, MAN2A2, ANKRD36B, BCL2L12, ZNF138, RAD9A, FOXRED1, TIMM8B, RBM18, MINDY4, PAXBP1, CKMT1A, EIF4H, BAG6, ALOX5, DPH5, STAG2, HLTF, TMEM214, LSR, HP1BP3, TMEM18, DRC4, KIF9, TRAPPC2, EI24, LGALS8, MROH1, TMEM218, HUWE1, GK5, ALAS2, DYNLL1, ACIN1, STAU2, HPS1, DFFA, LRIF1, CDK16, GTF2IRD2, HMG20B, AP2M1, PLEKHA1, PXN, IMMT, NT5C3A, RXRB, WRAP73, UXS1, EARS2, QTRT1, NTRK1, MED6, NBPF10, SKIC2, C1orf52, ZNF410, ANKHD1, OCEL1, LTAP1, AKR1A1, MTERF2, COASY, CXXC1, LEF1, FAM86B1, DLST, MAN2C1, ARVCF, CR1, TRIM37, NRSN2, ZFYVE19, OGFOD3, DVL2, FGF13, SMYD3, ZFAND6, MYRF, SPAG9, APH1A, GALNT7, IKBKG, MIPOL1, TMEM234, ORAI2, SLC75A1, PI4KB, TCEAL9, PILRB, LOXL2, BRD9, GSN, VEZT, PGBD1, TUT4, PRKRIP1, HDHD2, ZNF692, CCND3, ZNF771, SERBP1, SH2D2A, ERGIC3, ECT2, CEP57, VPS28, C6orf52, GPR108, ZDHHC16, TPD52L1, FDXR, LIMD2, ZNF713, ATG13, SULT1A4, NUP42, ARAP1, BUB1B, NICN1, ANTKMT, MED13L, PPOX, MFN1, RIDA, RIPOR3, SUOX, WASHC2A, ITPR3, RABL2B, ENOX2, PROS1, UQCRB, KLK13, METTL5, DCAF16, AP5Z1, PSME3IP1, PER3, VWDE, AXIN1, RFNG, TPR, PSTK, ZNF254, PEX5, APBB3, ZNF383, TFPI, ABCC5, CCDC106, PML, MTRES1, TSLIG1, SULT1A3, MXRA8, YPEL3, TCIRG1, RHOH, MICALL2, MAP2K7, LARP4, OPA1, HMMR, ZBED5, ULK3, CRBN, GOLGA2, ARFGAP2, SLMAP, DENND1A, CAPN7, ZNF561, EGFL7, EPN2, DNM2, HSPBP1, ROGDI, THOC1, MAP3K7, CDCA3, AP1G2, TIMM23B, ERCC3, STK10, FAM193B, FGFR1OP2, CENPV, APPL2, SPG7, BCL2L1, JMJD8, SLC25A39, ANKLE2, DNAJC5

Column: NIHMS1538775-supplement-3.xlsx-Supplementary_Table_3-Unnamed_2
Caption: chronic lymphocytic leukemia (CLL), MDS, and UVM samples (Fig. 1a, Extended Data Fig. 1a, **Supplementary Tables 1**)
Genes (220): TIMM50, RAP1A, ANKHD1, FLT3LG, TCEA2, ZDHHC16, STAU1, GABPB1, MED6, PAPLN, RBM10, PNPLA7, HSPBP1, NFATC3, GOLGA2, TMEM214, LTBP3, DGKA, TMEM234, CHERP, SERBP1, MYO5A, SS18, RTEL1, TNIK, COX20, FLII, UPP1, NOS1AP, POLRMT, MAP3K12, CNOT1, GUSB, POMT1, TRIM37, BCL2L1, SREBF1, CCNB1IP1, GMPPA, MYO15B, PLD3, INO80B, NOMO3, DEF8, GK5, UIMC1, NDUFAF7, MAGI3, PARD3, ENTREP3, HDHD2, ZMYM2, ZNF28, DCXR, MPI, DCAF6, FYN, NDEL1, MACROH2A1, KLHDC1, PHKG2, SETD9, CXXC1, CCNT2, RGPD5, MROH1, CDCA2, PPIL3, ABCB6, NPR2, DDB1, WNK1, ANKLE2, DENND10, ZNF197, ZC3H4, URI1, TOP3B, WASHC4, ZNF681, NBPF20, ERGIC3, CFAP69, ACLY, NDUFA3, MIPOL1, SH2D2A, DHX30, DOCK7, HSPH1, INTS8, PIGT, TMEM175, C12orf75, SENP2, ZNF37A, ALMS1, RBM18, ALS2CL, TPD52L1, CASP8, IFFO1, DIAPH1, BCL2L12, COASY, ZNF462, TKT, HEXIM2, ZNF765, RBM3, FANCA, LLGL2, CHD4, PLEKHH3, LOXL2, DFFB, PHF20L1, NOL8, ZWINT, BRD9, TRIT1, PLEKHA5, STAG2, GPR108, MTCL1, CLTA, TCTN2, MAP4K4, MAP3K7, DCUN1D2, EHMT1, APOL2, SURF4, PSME3IP1, ABCA2, PPP1CC, PILRB, MUTYH, CALD1, ZNG1C, MTRR, GGACT, INTS12, FDPS, DDHD1, SPTLC1, RIDA, BAG6, UBE3A, DYNLL1, NPIPA1, SLC2A11, TMEM14C, UQCC1, GTF2H2C, EI24, ZBED5, DPH5, METTL5, BMP1, CNOT2, DENND2B, CFHR3, ENKD1, ARMCX3, ZNF655, CIZ1, FBXL6, DPF1, ZNF532, TIRAP, PDE6B, NPIPB12, GLIS3, POGLUT1, RMND5B, DCAF16, SAE1, NDUFS2, PHF19, DLG5, ADGRF1, AP2M1, FAR2, GSN, PIGG, DMKN, ARMC8, MTHFD1, PPP1CA, CPLANE1, WASHC1, SENP7, XPO1, DPP3, TRERF1, SKIC2, DVL2, SGSH, MTERF2, HSF4, ZNF138, POU2F1, BBS5, OSBPL6, MFF, COPA, EIF4ENIF1, SLC12A4, RELB, ARHGEF2, ATP5F1B, ZNF121, IP6K2, SSR2, MCTP1, TCEAL1, OXA1L, PROS1, ICA1

Column: NIHMS1538775-supplement-3.xlsx-Supplementary_Table_3-Unnamed_3
Caption: chronic lymphocytic leukemia (CLL), MDS, and UVM samples (Fig. 1a, Extended Data Fig. 1a, **Supplementary Tables 1**)
Genes (218): INO80B, HDHD2, LLGL2, TRIT1, RMND5B, DCUN1D2, ARMCX3, DPH5, DFFB, POLRMT, SETD9, UQCC1, GLIS3, MACROH2A1, ARHGEF2, BCL2L1, ZNF681, UBE3A, APOL2, PPP1CC, MROH1, LOXL2, NOMO3, CPLANE1, RBM10, SAE1, PHF20L1, DCAF6, SKIC2, TCEA2, DDB1, MPI, RBM3, COASY, ZNF138, NPR2, ANKHD1, ZNF37A, ALMS1, POMT1, PLD3, POLR2J3, IFFO1, GPR108, TPD52L1, WNK1, TCEAL1, POU2F1, CFAP69, MTRR, GABPB1, MUTYH, DPF1, FLII, HSPBP1, PSME3IP1, MYO5A, GUSB, RGPD5, ZNF197, SGSH, GMPPA, DENND10, CASP8, TIRAP, ZNF765, EI24, MTERF2, HSF4, ATP5F1B, XPO1, INTS8, CXXC1, RAP1A, FANCA, DCAF16, DVL2, OSBPL6, MTCL1, CNOT2, PDE6B, TMEM14C, BBS5, NDEL1, PILRB, MCTP1, FYN, GK5, EIF4ENIF1, MAP3K12, PROS1, PIGT, PARD3, SENP7, CCNB1IP1, FLT3LG, PPP1CA, NDUFA3, DLG5, TMEM214, ZWINT, PHKG2, CLTA, NOL8, CALD1, CNOT1, PHF19, BAG6, ZBED5, ZNF462, CDCA2, DYNLL1, BRD9, COPA, FAR2, ABCB6, NBPF10, STAG2, SENP2, MAGI3, PIGG, BCL2L12, RIDA, ZNF532, SPTLC1, ARMC8, TCTN2, OXA1L, DDHD1, ERGIC3, NFATC3, ICA1, PLEKHH3, ZMYM2, SERBP1, DCXR, ZNF655, ZNF121, RBM18, SREBF1, DENND2B, DIAPH1, ANKLE2, MED6, TNIK, HEXIM2, MFF, TRIM37, PPIL3, TOP3B, AP2M1, NPIPB3, C12orf75, MAP3K7, ENTREP3, METTL5, ABCA2, ENKD1, BMP1, TMEM234, EHMT1, POGLUT1, DGKA, DPP3, TRERF1, UIMC1, UPP1, PAPLN, GGACT, RELB, ACLY, KLHDC1, WASHC4, ZDHHC16, DOCK7, NDUFS2, PLEKHA5, TIMM50, NDUFAF7, MAP4K4, IP6K2, SSR2, ADGRF1, GOLGA2, SLC12A4, ZC3H4, FBXL6, GSN, ALS2CL, CFHR3, STAU1, DHX30, INTS12, URI1, CIZ1, TMEM175, FDPS, MYO15B, CCNT2, SH2D2A, MTHFD1, CHD4, NOS1AP, COX20, CHERP, SLC2A11, DMKN, LTBP3, TKT, GTF2H2C, SURF4, ZNF28, SS18, HSPH1, MIPOL1, RTEL1, DEF8, PNPLA7

Column: NIHMS1538775-supplement-3.xlsx-Supplementary_Table_10-Supplementary_Table_10_Top_coding_genes_exhibiting_significant_pan-cancer_correlations_with_BRD9_expression
Caption: chronic lymphocytic leukemia (CLL), MDS, and UVM samples (Fig. 1a, Extended Data Fig. 1a, **Supplementary Tables 1**)
Genes (99): HNRNPM, FBXL19, SFPQ, ACIN1, LRRC14, COPS7B, DHX38, DHX16, PRPF6, SNAPC4, MTA2, SF3B2, SMPD4, STK11IP, FUS, UCKL1, HNRNPH1, DGCR8, REXO1, PLCG1, LEMD2, DDX51, SNRNP200, TCF3, SKIC2, TTI1, NCOR2, CNOT3, E2F4, DDX55, SF1, EWSR1, KLHL17, DHX37, EHMT2, TSC2, SSRP1, PWWP3A, ZNF707, DDX27, PHRF1, U2AF2, TJAP1, KRI1, HAUS5, CTBP1, ING5, PPRC1, RBM14, STK25, ARFGAP1, DAZAP1, NOC2L, CAD, RBM10, FBRSL1, SMG5, CHTF18, TCOF1, TARDBP, ZNF212, POLE, SNRNP70, RTEL1, GOLGA3, INTS1, RHOT2, RNPS1, ZNF335, SFSWAP, EP400, EDC4, TAF1C, SMARCD1, ZNF598, PCNX3, TRIM41, SCAF1, UBTF, MCRS1, DCAF15, SART1, SRRT, MAZ, ATAD3B, CPSF1, CHTOP, TELO2, GRIPAP1, FZR1, MTA1, ACD, SAFB, SMARCA4, GMEB2, ARFRP1, ILF3, INTS4, LMNB2

Column: NIHMS1538775-supplement-3.xlsx-Supplementary_Table_10-Unnamed_1
Caption: chronic lymphocytic leukemia (CLL), MDS, and UVM samples (Fig. 1a, Extended Data Fig. 1a, **Supplementary Tables 1**)
Genes (99): SNRNP200, SKIC2, CPSF1, NCOR2, LEMD2, TRIM41, MTA1, SMPD4, ACIN1, STK11IP, PHRF1, CHTOP, DDX51, DGCR8, SNAPC4, INTS4, TCF3, SF3B2, SMARCA4, POLE, SCAF1, NOC2L, TCOF1, CHTF18, SRRT, GMEB2, SART1, MAZ, EHMT2, HAUS5, CTBP1, TTI1, TSC2, RBM10, EWSR1, DDX55, ACD, STK25, UBTF, SFPQ, COPS7B, INTS1, LRRC14, RBM14, FZR1, GRIPAP1, DHX38, PLCG1, ARFRP1, RHOT2, U2AF2, CNOT3, ING5, ZNF335, FBXL19, DCAF15, FUS, SFSWAP, MCRS1, E2F4, UCKL1, KLHL17, EP400, PCNX3, ZNF707, SSRP1, REXO1, DAZAP1, SAFB, SNRNP70, HNRNPM, MTA2, GOLGA3, TJAP1, SF1, TELO2, FBRSL1, ZNF212, DHX16, DDX27, KRI1, ILF3, DHX37, PPRC1, KMT2B, HNRNPH1, ARFGAP1, SMARCD1, ZNF598, ATAD3B, TAF1C, RTEL1, LMNB2, RNPS1, EDC4, SMG5, PRPF6, TARDBP, CAD
